Paper: PMC4381521
Source: Rummagene, which extracts columns of genes from supplementary tables. Genes are given as human symbols even where the study used another organism, and not in the table's order.

Column: supp_gr.185926.114_TableS1.xlsx-Feuil1-Name
Caption: Supplemental Material
Genes (278): GYG2, WDR13, PDHA1, HDAC8, ATP6AP2, MAGEA2B, EFNB1, TMSB4X, RAB9B, IGBP1, GABRQ, IQSEC2, TAF1, TMLHE, AMOT, FAM199X, CASK, PNMA3, IDS, FGF13, HPRT1, AIFM1, DRP2, NALF2, MAOA, MED14, XIAP, ELK1, SLC16A2, CDK16, TRAPPC2, TXLNG, SHROOM4, OPHN1, ARMCX4, TBL1X, ATRX, NRK, TIMM8A, PRPS2, STS, FAM3A, SH3BGRL, GTPBP6, STEEP1, EIF1AX, ATP7A, TEX11, RBM3, THOC2, MORF4L2, RBM10, SPIN4, SHROOM2, CD99L2, GPRASP2, DYNLT3, ZMYM3, NKRF, MAGEA6, DLG3, CFP, SYTL4, RPS4X, NAA10, ZNF75D, GPC4, APOO, ZFX, BCLAF3, IL3RA, POLA1, FAM120C, PRKX, SLC9A7, HS6ST2, CITED1, YIPF6, GABRE, SMS, MAGEH1, MSN, RRAGB, OFD1, FGD1, FRMPD4, EDA2R, MMGT1, PRPS1, TBC1D25, ACSL4, GSPT2, BEX4, WWC3, DMD, SMC1A, TSPYL2, ZNF630, LAMP2, SLC35A2, RNF113A, BGN, ARX, STAG2, ZNF711, USP9X, PHEX, C1GALT1C1, KDM6A, BCORL1, SNX12, TSC22D3, DDX3X, RPL36A-HNRNPH2, MBTPS2, GEMIN8, ZNF275, OCRL, TRMT2B, PLXNA3, BCAP31, PCYT1B, GDI1, PCSK1N, ZNF185, CLCN5, STARD8, TCEANC, CHIC1, DHRSX, INTS6L, UPF3B, EBP, ZNF41, SH3KBP1, VMA21, CHST7, TMEM35A, HDX, PLXNB3, PDK3, PUDP, NXT2, GPR173, TMEM187, SLITRK4, GCNA, ARHGEF9, NHS, ASMTL, KDM5C, SLC25A43, ZBTB33, APLN, PLCXD1, COL4A6, MID2, VCF2, PLS3, MAGED1, SRPX, ARMCX1, DOCK11, UPRT, TIMP1, TAF9B, MXRA5, PHF8, UBA1, MAGEA3, LONRF3, PRICKLE3, MAGEC1, MAP7D3, COL4A5, SYN1, ADGRG2, DIAPH2, USP11, ZNF81, NONO, PIN4, ARMCX5-GPRASP2, FMR1, PHKA2, ANOS1, HAUS7, ZNF280C, ZNF674, VBP1, ARMCX3, PRRG1, ZMAT1, NUP62CL, MED12, ZRSR2, AR, TCEAL4, FLNA, RAB9A, MOSPD1, PDZD4, RPL36A, CHM, ERCC6L, MAGEA2, HCFC1, PIGA, FUNDC1, RBM41, L1CAM, ARSD, TIMM17B, TMEM164, UXT, ARHGAP6, EIF2S3, RPGR, BRWD3, PGK1, MBNL3, MTMR1, ACOT9, FANCB, RAB39B, PIR, GNL3L, SYTL5, ATG4A, WNK3, ZNF182, BCOR, TAB3, IRAK1, ELF4, ARR3, F8, NSDHL, IDH3G, RPL39, ABCD1, ATP11C, RTL8B, PJA1, MID1, TSPAN6, CXorf38, RTL9, FUNDC2, S100G, ZC4H2, GRIPAP1, RLIM, TMEM185A, RTL8A, APOOL, FHL1, KLHL15, AP1S2, UBL4A, CD99, CCDC22, ABCB7, MAGEA12, CLIC2, MID1IP1, CENPI, MORC4, HUWE1, ZXDB, RP2, IL13RA1, FAAH2, MECP2, LAGE3, CLCN4, MAMLD1, KLF8

Column: supp_gr.185926.114_TableS3.docx-0-Pyrosequencing_primers
Caption: Supplemental Material
Genes (22): CLCN4, MAGEC2, TBP, HDAC8, RAB9A, NXT2, SYTL4, KDM5C, VBP1, PUDP, ZNF275, ACSL4, APOOL, DOCK11, MAGEA4, TENT5D, TBL1X, TRAPPC2, AIFM1, HUWE1, NUP62CL, HDX
